Paper: PMC12827322
Source: Rummagene, which extracts columns of genes from supplementary tables. Genes are given as human symbols even where the study used another organism, and not in the table's order.

Column: 41598_2025_32979_MOESM1_ESM.docx-0-Gene
Genes (8): TIMP1 GAPDH IL32 SLC11A1 ACTB KYNU SERPINA1 IFRD1
